Source: Rummagene, which extracts columns of genes from supplementary tables. Genes are given as human symbols even where the study used another organism, and not in the table's order.

Genes (8): LCA5 SNRNP200 ATXN7 RP1L1 RLBP1 FLVCR1 IMPDH1 INPP5E
Column: v1.xml-Table_1-Genes_unique_to_Philadelphia_Center_8_genes

Genes (20): MKKS CNGB1 BBS1 CDH23 ADGRV1 PCARE CLRN1 CERKL C1QTNF5 AIPL1 CNGA3 CEP290 CRB1 ABCA4 CNGB3 CHM CDHR1 BBS10 BBS2 BBS4
Column: v1.xml-Table_1-Genes_common_to_both_Centers_58_genes

Genes (19): CRX FAM161A KCNV2 KLHL7 IQCB1 PROM1 MAK NR2E3 NMNAT1 PCDH15 GUCY2D MYO7A MERTK EYS PDE6B DHDDS GNAT2 GUCA1A MFRP
Column: v1.xml-Table_1-Genes_unique_to_Toronto_Center_32_genes

Genes (18): USH1C TULP1 PRPF31 SPATA7 RP2 BEST1 PRPH2 RHO RDH12 USH2A RPE65 RPGR TOPORS WDR19 TIMP3 RPGRIP1 RP1 RDH5
Column: v1.xml-Table_1-Unnamed_3

Genes (15): BBS12 BBS5 TTC8 CDH3 SDCCAG8 AHI1 BBS9 ATF6 ALMS1 CNNM4 CYP4V2 BBS7 DRAM2 CNGA1 CA4
Column: v1.xml-Table_1-Unnamed_4

Genes (16): PRPF8 PNPLA6 IFT140 PDE6C TRPM1 PDE6A IMPG1 IMPG2 OFD1 PRPF3 GRK1 CDH23 SLC4A11 TMEM216 POC1B RD3
Column: v1.xml-Table_1-Unnamed_5

Genes (6): MERTK MYO7A PDE6B CNGA3 ABCA4 BLOC1S3
Column: v1.xml-Table_2-Mendelian_Genetic_Type

Genes (10): RLBP1 RPE65 CNGA3 CNGB3 MYO7A MERTK RPGR PDE6B CHM ABCA4
Column: v1.xml-Table_2-Disease

Genes (6): TNFRSF17 CNGA3 TULP1 IQCB1 CNGB3 RPGRIP1
Column: v1.xml-Table_3-Disease

Paper: PMC8714059
